Paper: PMC5574970
Source: Rummagene, which extracts columns of genes from supplementary tables. Genes are given as human symbols even where the study used another organism, and not in the table's order.

Column: 10519_2017_9862_MOESM3_ESM.docx-0-Gene
Caption: Supplementary material 3 (DOCX 648 KB)
Genes (51): ADARB2 ASCC3 BMAL1 BRWD1 BYSL C14orf39 CADM1 CADPS2 CCDC85A CENPW CRTC1 CSMD1 CTBP2 DAG1 DLGAP1 DNAJC6 DPYD DST EEFSEC EIF4G1 EVI5L FTO FUT8 GAB2 GTF2I JADE2 KCNK9 KDM3B KDM4A KDM4C KLF12 LRP1B MAP2K5 NUCKS1 OLFM2 PTPRD PTPRK RBM6 RXRG SACK1B SATB2 SIRT3 SKOR2 SMARCAD1 STXBP4 TACR3 TENM2 TRA2B TRIM66 TRPC6 WDR25

Column: 10519_2017_9862_MOESM4_ESM.xlsx-Supplementary_Table_2-Unnamed_1
Caption: Supplementary material 4 (XLSX 20 KB)
Genes (72): ADARB2 BCDIN3D BCL11A BRWD1 BSX CA10 CADM1 CADPS2 CCDC85A COG6 CRTC1 CSMD1 CTBP2 DET1 DLGAP1 DPYD EEFSEC EIF4G1 ESR1 FSHB FTO FUT8 GALNT10 GNPDA2 GPR45 GPRC5B GTF2I IGSF11 IL20RB IMPG1 INHBA KCNK9 KDM4C KLF12 LEPR LIN28B LRP1B MAP2K5 MRTFB NEGR1 NPBWR1 NR4A2 NR5A2 OLFM3 PCDH7 PCSK1 PCSK2 PEX2 PHF21A PTPRD PTPRK RORA RXRG SATB2 SEC16B SEC23IP SIRT3 SIX6 SKOR2 SLIT3 SMARCAD1 STARD4 STXBP4 TACR3 TENM2 TEX29 THRB TMEM18 TMEM245 TMEM38B TRIM66 VDR
